Source: Rummagene, which extracts columns of genes from supplementary tables. Genes are given as human symbols even where the study used another organism, and not in the table's order.

Genes (8): CAMP, DEFB103A, LYZ, PI3, RPLP0, S100A7, S100A8, SLPI
Column: gb-2012-13-11-r101-S14.PDF-0-HUGO_gene_name
Caption: were made for primer efficiency. Primer sequences and efficiency are shown in Additional file **14**  Additional file 14Table with qPCR primer sequences and efficiency  Click here for file

Paper: PMC3580493
